Paper: PMC5858900
Source: Rummagene, which extracts columns of genes from supplementary tables. Genes are given as human symbols even where the study used another organism, and not in the table's order.

Column: v1.xml-Table_1-Alias
Genes (9): BRCA1 BRCA2 FANCA FANCG PALB2 RAD51 RAD51C UBE2T XRCC2

Column: v1.xml-Table_2-FA_Proteins
Genes (19): BRCA1 BRCA2 BRIP1 ERCC4 FANCA FANCB FANCC FANCD2 FANCI FANCL FANCM MAD2L2 PALB2 RAD51 RAD51C RFWD3 SLX4 UBE2T XRCC2
